Paper: PMC10215116
Gene lists read by software from the paper's tables and supplementary files (Rummagene). Names were converted to human gene symbols, whatever the organism studied; row order is not kept.

Column: animals-13-01709.nxml--Gene
Caption: **Table 1**  The list of genes from this study found to have high risk consequenceACVR1ADGRA2BHMT2BMPR1BCCDC8CDH1EGFF13A1GSTP1IRF6MMP14MYBPHLPHC2
Genes (13): ACVR1, ADGRA2, BHMT2, BMPR1B, CCDC8, CDH1, EGF, F13A1, GSTP1, IRF6, MMP14, MYBPHL, PHC2
